Source: Rummagene, which extracts columns of genes from supplementary tables. Genes are given as human symbols even where the study used another organism, and not in the table's order.

Genes (12): AKR1C1 CDO1 FADS2 LAP3 MIF NME2 PGM2L1 PHPT1 PLCB3 POLR2A POLR2I POLR2L
Column: JCMM-24-10367-s001.docx-1-Gene_Symbol; JCMM-24-10367-s001.docx-1-Ensembl_id
Caption: characteristics of the patients in each of the three cohorts are shown in Table **S1**  Supplementary Material  Click here for additional data file

Paper: PMC7521294
